Paper: PMC11026733
Gene lists read by software from the paper's tables and supplementary files (Rummagene). Names were converted to human gene symbols, whatever the organism studied; row order is not kept.

Column: mmc1.docx-1-Gene
Genes (7): HAMP, SLC40A1, IL6, SLC39A14, TFRC, CYBRD1, TNF
